Source: Rummagene, which extracts columns of genes from supplementary tables. Genes are given as human symbols even where the study used another organism, and not in the table's order.

Genes (5): CCND2 RARB PTGS2 APC GSTP1
Column: pone.0130651.s001.docx-4-Table_Diagnostic_information_of_DNA_methylation_for_the_five-gene_panel; pone.0130651.s001.docx-8-Unnamed_7; pone.0130651.pdf-1-Unnamed_0
Caption: the transcription start site of APC, CCND2, GSTP1, PTGS2 and RARB (Table A in **S1 File**)  Contains Figs. A–E and Tables A–J.(DOCX)  Click here for additional data file

Paper: PMC4472347
